Paper: PMC5581698
Gene lists read by software from the paper's tables and supplementary files (Rummagene). Names were converted to human gene symbols, whatever the organism studied; row order is not kept.

Column: v1.xml-Table_1-Mapped_Gene
Genes (5): IL1RAPL2, SMAD3, TSC1, PLIN2, MED13L
